Paper: PMC8526961
Source: Rummagene, which extracts columns of genes from supplementary tables. Genes are given as human symbols even where the study used another organism, and not in the table's order.

Column: Table_1.docx-0-Surface_Markers
Caption: for the following surface markers to identify EV subpopulations by cell of origin ( **Supplementary Table 1**)  Click here for additional data file
Genes (15): CD34 ITGB1 GYPA CD68 HLA-G CD9 CD81 CD63 CD4 NCAM1 CD19 PECAM1 CD14 CD8A FUT4
